Paper: PMC9910464
Gene lists read by software from the paper's tables and supplementary files (Rummagene). Names were converted to human gene symbols, whatever the organism studied; row order is not kept.

Column: pnas.2219054120.sapp.pdf-5-Gene
Caption: Appendix 01 (PDF)  Click here for additional data file
Genes (24): ADD3 AKAP4 CHPF COL2A1 COMP CPNE3 CRABP2 CRLF1 CRP ENDOD1 FLOT1 KRT9 LAMC1 LEP LTBP2 MFAP4 MSLN RELN RPL13A SAA1 SAA2 SOST TMEM63A VSIG4
